Paper: PMC9249015
Gene lists read by software from the paper's tables and supplementary files (Rummagene). Names were converted to human gene symbols, whatever the organism studied; row order is not kept.

Column: fgene-13-903240.nxml--Gene_name
Caption: genes supported intensified selection on the anadromous lineages among the 13 mitochondrial protein-coding genes (**Table 3**)  Intensified and relaxed selection for mitochondrial protein-coding genes on the anadromous branchesATP6ATP8COX1COX2COX3CYTBND1ND2ND3ND4ND4LND5ND6
Genes (13): MT-ATP6 MT-ATP8 MT-CO1 MT-CO2 MT-CO3 MT-CYB MT-ND1 MT-ND2 MT-ND3 MT-ND4 MT-ND4L MT-ND5 MT-ND6
